Paper: PMC8817745
Source: Rummagene, which extracts columns of genes from supplementary tables. Genes are given as human symbols even where the study used another organism, and not in the table's order.

Column: GHFBB-14-S87.nxml--Name
Caption: ALB, IL6, AKT1, VEGFA, CDH1, PTEN, EGF, CDKN2A, KRAS, ESR1, CCND1, ERBB2, and HRAS (**Table 1**)  List of 18 common hub nodes between liver and pancreatic cancers. K liver and K pancreas refer to degree values in the networks of liver and pancreas respectively. Proteins are listed as degree value of nodes in liver cancerGAPDHTP53EGFRMYCINSALBIL6AKT1VEGFACDH1PTENEGFCDKN2AKRASESR1CCND1ERBB2HRAS
Genes (18): IL6, ALB, EGF, VEGFA, MYC, HRAS, ESR1, CDH1, AKT1, EGFR, CDKN2A, PTEN, CCND1, TP53, ERBB2, INS, GAPDH, KRAS
